Source: Rummagene, which extracts columns of genes from supplementary tables. Genes are given as human symbols even where the study used another organism, and not in the table's order.

Genes (169): ABCA4 ABCB9 ACP5 ALDH1A1 ALDH5A1 ALPP ANKRD2 ANKRD65 APBB1IP APOBR APOL1 APOOL AQP11 ARHGDIB ATP6V0A4 B3GNT5 BIN2 BRDT C10orf95 CALHM2 CAPN2 CAPN6 CAPS CAT CCDC125 CCSAP CCSER2 CD274 CD302 CDH1 CGB2 CGB5 CGB8 CLDN4 CLIC3 CRH CSAG1 CSF1R CSF2RA CST6 CTSB CXCR6 CYP19A1 CYP2C18 DAPP1 DAW1 DDX43 DNAJC15 DSG3 DYNLT3 ECM1 ELF5 ENG EPB41L3 EPSTI1 ERVFRD-1 ERVMER34-1 ERVV-2 ERVW-1 EVPL FBXO4 FBXO6 FURIN FXYD3 GDPD3 GNE GPR4 HCAR1 HECW2 HKDC1 HSPB8 IL17RE IL18 IL6 INSL4 IQGAP1 IRAK4 ITGB4 ITPRIPL2 KCNN4 KLK6 KRT23 KRT7 KRT80 LAMA1 LGALS8 LIPH LPAR5 LY6E LYPD3 MAFK MAGEA10 MAGEA12 MAGEA3 MAGEA4 MFSD1 MFSD12 MISP MKRN3 MMP19 MPP7 MUC15 MVP MXRA8 MYH14 NAA11 NEK6 NLRP2 NLRP7 NOSTRIN NXNL2 OAS3 OOEP OSMR PALM3 PCSK1N PFKP PIGH PKP3 PLA2G2F PLEK2 PPARD PPARG PRKCH PROM2 PTGES RAB11FIP5 RASSF6 RBBP8NL RERG RHOBTB1 RUNX1 S100P SBSN SFN SH2B2 SH3TC1 SLC12A3 SLC13A4 SLC22A11 SLC41A2 SLN SOAT1 SPATA18 SPIRE2 SVOP TACC2 TACSTD2 TFCP2L1 TGFBR3 TGM2 TMCC3 TMEM45B TMPRSS13 TNF TNFRSF1B TPK1 TRIM58 TRPV2 TRPV3 UNC13D UPK1B XAGE3 ZC3HAV1L ZNF114 ZNF433 ZNF468 ZNF726 ZNF750
Column: mmc7.xlsx-Possible_gatekeeper_genes-Gene

Genes (171): ABCA4 ABCB9 ACP5 ALDH1A1 ALDH5A1 ALPP ANKRD2 ANKRD65 APBB1IP APOBR APOL1 APOOL AQP11 ARHGDIB ATP6V0A4 B3GNT5 BIN2 BRDT C10orf95 CALHM2 CAPN2 CAPN6 CAPS CAT CCDC125 CCSAP CCSER2 CD274 CD302 CDH1 CGB2 CGB5 CGB8 CLDN4 CLIC3 CRH CSAG1 CSF1R CSF2RA CST6 CTSB CXCR6 CYP19A1 CYP2C18 DAPP1 DAW1 DDX43 DNAJC15 DSG3 DYNLT3 ECM1 ELF5 ENG EPB41L3 EPSTI1 ERVFRD-1 ERVMER34-1 ERVV-2 ERVW-1 EVPL FBXO4 FBXO6 FURIN FXYD3 GDPD3 GNE GPR4 HCAR1 HECW2 HKDC1 HSPB8 IL17RE IL18 IL6 INSL4 IQGAP1 IRAK4 ITGB4 ITPRIPL2 KCNN4 KLK6 KRT23 KRT7 KRT80 LAMA1 LGALS8 LIPH LPAR5 LY6E LYPD3 MAFK MAGEA10 MAGEA12 MAGEA3 MAGEA4 MFSD1 MFSD12 MISP MKRN3 MMP19 MPP7 MUC15 MVP MXRA8 MYH14 NAA11 NEK6 NLRP2 NLRP7 NOSTRIN NXNL2 OAS3 OOEP OSMR PALM3 PCSK1N PFKP PIGH PKP3 PLA2G2F PLEK2 PPARD PPARG PRKCH PROM2 PTGES RAB11FIP5 RASSF6 RBBP8NL RERG RHOBTB1 RUNX1 S100P SBSN SFN SH2B2 SH3TC1 SLC12A3 SLC13A4 SLC22A11 SLC41A2 SLN SOAT1 SPATA18 SPIRE2 SVOP TACC2 TACSTD2 TFCP2L1 TGFBR3 TGM2 TMCC3 TMEM45B TMPRSS13 TNF TNFRSF1B TPK1 TPTE TRIM58 TRPV2 TRPV3 UNC13D UPK1B XAGE2 XAGE3 ZC3HAV1L ZNF114 ZNF433 ZNF468 ZNF726 ZNF750
Column: mmc7.xlsx-Possible_gatekeeper_genes-Symbol

Genes (1525): A4GALT AAK1 ABCA12 ABCA4 ABCB9 ABCC2 ABCD1 ABCG2 ABHD5 ABLIM3 ACER1 ACER2 ACER3 ACHE ACKR2 ACOT11 ACOT4 ACOX3 ACP5 ACSL1 ACSL5 ACSS1 ADAM15 ADAM18 ADAM8 ADAM9 ADAMTS1 ADAMTS6 ADAMTSL4 ADAMTSL5 ADAP2 ADCY10 ADGRE1 ADGRE5 ADGRF1 ADGRF4 ADGRF5 ADGRG1 ADGRG6 ADGRL3 ADH6 ADIRF ADK ADRA1D ADRB1 AFAP1L1 AFAP1L2 AGL AGPAT3 AHNAK AKNAD1 AKR1B1 ALAD ALDH1A1 ALDH1L2 ALDH3B1 ALDH3B2 ALDH5A1 ALOX5 ALOXE3 ALPP AMN AMOT AMPD3 AMZ1 ANGPT2 ANGPT4 ANGPTL5 ANK1 ANKFN1 ANKRD2 ANKRD44 ANKRD55 ANKRD65 ANO6 ANO9 ANPEP ANXA1 ANXA11 ANXA9 AOPEP APBB1IP APOBEC2 APOBR APOD APOL1 APOL4 APOL6 APOOL AQP11 AQP3 ARAP2 ARHGAP18 ARHGAP29 ARHGAP30 ARHGAP45 ARHGDIB ARID3A ARID5B ARL11 ARL15 ARL4C ARMC3 ARRDC3 ARSH ART4 ASAP1 ASB2 ASCL2 ASGR2 ATG7 ATG9B ATP10A ATP10D ATP1A4 ATP2B4 ATP2C2 ATP6V0A4 ATP6V1B1 ATP6V1C2 ATP7B ATP8B1 ATP8B4 AVPI1 AXDND1 B2M B3GNT3 B3GNT5 B4GALT1 BAD BAG3 BAIAP2 BARX2 BATF BCL2L2-PABPN1 BDKRB1 BDKRB2 BEAN1 BHLHE40 BHMT2 BIK BIN2 BIRC3 BLNK BMAL1 BMI1 BMP6 BNC1 BNIPL BRDT BTBD19 BTG1 C10orf53 C10orf95 C11orf16 C11orf52 C12orf75 C16orf54 C1QTNF1 C1QTNF6 C1orf105 C1orf115 C2orf66 C2orf72 C3AR1 C3orf49 C3orf70 C4B C4BPB C7orf33 C9 CA12 CAB39L CALHM2 CALHM4 CALHM6 CALML5 CAMK2N1 CAMP CAPN14 CAPN2 CAPN3 CAPN6 CAPS CARD14 CARD16 CARD18 CASP1 CASP14 CASP4 CASQ2 CAST CAT CATSPER1 CATSPERT CAVIN2 CBLN2 CBX4 CCBE1 CCDC125 CCDC126 CCDC92 CCKBR CCL28 CCND3 CCNE1 CCNO CCR1 CCR2 CCR3 CCR5 CCR7 CCRL2 CCSAP CCSER1 CCSER2 CD14 CD274 CD28 CD302 CD47 CD55 CD6 CD69 CD70 CDA CDC25B CDC50B CDCP1 CDH1 CDH19 CDH23 CDH5 CDK2 CDK5R2 CDKL4 CDKN1C CDKN2C CDS1 CDSN CDX1 CEACAM1 CEACAM8 CEBPA CEBPB CEBPD CELA1 CERCAM CFAP107 CFAP300 CFAP45 CFAP57 CFD CGA CGB1 CGB2 CGB3 CGB5 CGB7 CGB8 CHAT CHI3L2 CHRM5 CHRNE CIB4 CIDEC CIMAP1B CKM CLCA2 CLDN3 CLDN4 CLEC1A CLEC2L CLEC7A CLIC3 CLIP1 CLIP4 CLMP CLN3 CLN5 CMPK2 CNGB1 CNGB3 CNTN5 CNTNAP4 COBLL1 COL12A1 COL1A2 COLEC12 COMMD3 COMMD8 COMP COX7B2 COX8C COXFA4L3 CPA4 CPEB4 CPM CPN2 CPVL CRACDL CRAT CRCT1 CREB3L3 CREG1 CRH CRIM1 CRIP1 CRISP3 CRISPLD2 CROT CRTC3 CRYBA2 CRYBG1 CRYBG2 CRYGC CRYL1 CSAG1 CSF1R CSF2RA CSF2RB CSF3R CSGALNACT1 CST3 CST4 CST5 CST6 CST7 CSTA CT83 CTAG2 CTSB CTSE CTSH CTSL CTXND1 CXCL17 CXCL2 CXCR6 CXorf65 CYB5R1 CYLC1 CYP11A1 CYP17A1 CYP19A1 CYP1A1 CYP2C18 CYP2C19 CYP2C9 CYP2J2 CYP3A5 CYP3A7 CYRIA CYSTM1 CYTH4 DAB2 DAO DAPP1 DAW1 DCAF4L2 DCAF6 DCAF8L1 DCDC2 DDX43 DDX53 DEF6 DEGS2 DENND2D DEPP1 DGKD DHRS9 DHX32 DIO2 DKK3 DLC1 DLL4 DLX1 DLX3 DLX4 DLX5 DLX6 DMRT1 DNAH12 DNAH8 DNAJC15 DNAJC3 DNAJC6 DNASE1L3 DOCK8 DOCK9 DOP1B DPEP2 DPEP2NB DPF3 DPP4 DPPA3 DPRX DRAM1 DRC10 DSC1 DSC2 DSC3 DSG1 DSG3 DSP DTX4 DUSP21 DUSP5 DUSP8 DUSP9 DYNLT3 DYSF E2F2 ECE1 ECM1 ECM2 EDEM1 EEA1 EEIG1 EFHD1 EFHD2 EFNA1 EGFR EGLN3 EHD1 ELF1 ELF3 ELF4 ELF5 ELMOD1 ELOVL1 ELOVL2 ELOVL4 EML6 ENDOD1 ENDOU ENG ENPEP EPAS1 EPB41L3 EPB42 EPHB3 EPN3 EPO EPS8 EPS8L1 EPSTI1 ERAP2 ERICH3 ERLN ERP27 ERVFRD-1 ERVH48-1 ERVMER34-1 ERVV-1 ERVV-2 ERVW-1 ESRRG EVA1B EVI5 EVI5L EVPL EXPH5 EZHIP F2RL1 F3 FABP4 FABP7 FAM107B FAM120A FAM151A FAM151B FAM156B FAM241A FAM24B FAM25A FAM43A FAM81A FAM89A FAM9B FAM9C FANCD2OS FAP FAR2 FASLG FAT2 FBN2 FBP2 FBRS FBXL8 FBXO32 FBXO4 FBXO6 FCRLA FCRLB FDX1 FGD3 FGFBP1 FGL1 FHDC1 FHL2 FILIP1L FLNB FLVCR2 FMN1 FMR1NB FNDC3B FOLR1 FOSB FOSL2 FOXC1 FOXD2 FOXD4 FOXI3 FOXO4 FOXO6 FRK FRMD6 FRRS1 FSTL3 FSTL5 FURIN FUT3 FUT6 FUT8 FXYD3 FXYD4 FYB1 FYB2 GAB1 GAB2 GABRB1 GABRE GABRG3 GADD45G GAREM1 GARIN1A GAS6 GASK1B GAST GATA2 GATA3 GBA1 GBP1 GBP2 GBP3 GBP5 GCM1 GCOM1 GDPD3 GFI1 GGTA1 GJB5 GLB1L2 GLDN GLIS3 GLP2R GLRB GM2A GNA15 GNAI1 GNE GNG11 GP1BA GPAT3 GPC1 GPC5 GPR146 GPR155 GPR157 GPR32 GPR37L1 GPR39 GPR4 GPR78 GPR87 GPRC5A GPSM2 GRAMD2A GRAMD2B GREB1L GREM2 GRHL1 GRHL3 GSE1 GSN GSTA3 GSTM3 GTSF1 H2BC12 HAND1 HAVCR1 HBE1 HCAR1 HCAR2 HCAR3 HCFC2 HECW2 HEG1 HEPHL1 HERC3 HERPUD1 HES2 HEY1 HGSNAT HIC1 HIC2 HID1 HIP1R HKDC1 HLA-DOB HLA-G HMOX1 HOPX HORMAD1 HOXA1 HOXA10 HOXA13 HOXA4 HOXA7 HOXB3 HOXB4 HOXB7 HOXC10 HOXC13 HOXC6 HOXC9 HPCAL1 HR HRCT1 HRH1 HSBP1L1 HSD11B1 HSD17B1 HSD17B11 HSD3B1 HSH2D HSPA1B HSPA6 HSPB1 HSPB3 HSPB7 HSPB8 HTRA4 HYAL3 HYAL4 IAH1 IER5L IFI27 IFI6 IFIH1 IFNL1 IGBP1C IGF2 IGFL1 IGFL2 IGFL4 IGLL1 IL10RA IL10RB IL17D IL17RE IL18 IL1R1 IL1R2 IL1RAP IL1RN IL21R IL23R IL27 IL2RB IL2RG IL31RA IL32 IL36RN IL38 IL6 IL6ST IL9R IMPA2 INHA INPP4B INS-IGF2 INSIG1 INSL4 INSL6 IQANK1 IQGAP1 IRAK2 IRAK4 IRF8 IRX4 ISG15 ISM2 ITGA2 ITGA5 ITGB3 ITGB4 ITGB6 ITGBL1 ITIH5 ITPKA ITPRID2 ITPRIPL2 IVL IZUMO1 JCAD JHY JPH2 JSRP1 JUP KALRN KANK4 KAT2B KCNJ15 KCNJ5 KCNK1 KCNK3 KCNK4 KCNN4 KCTD21 KHDC1L KIAA0040 KIAA1210 KIAA1217 KIF21A KISS1 KLB KLF4 KLF5 KLHL29 KLHL30 KLK6 KLRD1 KMO KRABD1 KREMEN1 KRT14 KRT15 KRT16 KRT17 KRT18 KRT19 KRT23 KRT24 KRT3 KRT33B KRT5 KRT7 KRT71 KRT74 KRT79 KRT8 KRT80 KRT9 KYNU LACC1 LAMA1 LAMA3 LAMB1 LAMB3 LAMB4 LAMC1 LAMC2 LAPTM5 LBX1 LEP LGALS1 LGALS13 LGALS16 LGALS3 LGALS8 LGALS9 LGALS9C LGSN LHB LHX2 LIFR LIMA1 LIMK2 LIPC LIPG LIPH LMBRD1 LMO4 LMX1B LOC122539214 LOC124900467 LOC124903372 LOC124904411 LPAR5 LRCH1 LRG1 LRMDA LRP10 LRP2 LRRC1 LRRC15 LRRC53 LRRC63 LRRD1 LRTM1 LSP1 LTBR LTF LTK LUM LURAP1L LUZP4 LVRN LY6D LY6E LY6G6C LY6K LY6L LY9 LYPD3 LYPD5 LYST MAB21L3 MAFK MAGEA1 MAGEA10 MAGEA11 MAGEA12 MAGEA2B MAGEA3 MAGEA4 MAGEA6 MAGEA8 MAGEB2 MAGEB6 MAGEC1 MAGEC2 MAML3 MAN1A2 MAN2B2 MANSC1 MAOA MAP3K7CL MAP3K8 MAPK8IP2 MAPRE3 MAST4 MATCAP2 MBNL2 MBNL3 MCUB MEIS2 METTL21C MFAP5 MFSD1 MFSD12 MFSD6 MGAT3 MGAT4A MGLL MICAL2 MICALL1 MICALL2 MIDEAS MISP MISP3 MITF MKRN3 MME MMP14 MMP19 MMP20 MOB3A MORC1 MORC4 MPIG6B MPP7 MR1 MRGPRX1 MS4A10 MS4A15 MSLN MST1R MSX2 MT4 MTSS2 MTUS1 MUC15 MUC20 MVP MXD1 MXRA8 MYEOV MYH14 MYL11 MYO18B MYO1D MYO5B MYO7A MYOF NAA11 NAAA NABP1 NBPF4 NBPF6 NCAM2 NCEH1 NCF4 NCOA3 NCOA7 NECTIN4 NEDD8-MDP1 NEDD9 NEK6 NENF NEU2 NEURL1 NEURL3 NFATC2 NIBAN2 NID1 NIM1K NKX6-3 NLRC4 NLRP2 NLRP3 NLRP6 NLRP7 NMNAT2 NNMT NOS2 NOSTRIN NPAS2 NPFFR2 NPIPB15 NPPB NR1H4 NR2E1 NR2F2 NR4A1 NR4A3 NRGN NRIP1 NRP1 NT5DC4 NUCB2 NUGGC NUPR1 NUPR2 NXNL2 OAS1 OAS2 OAS3 OASL ODAM ODAPH OLFM4 OLFML1 OLR1 OOEP OPHN1 OPN3 OR1F1 OR2A7 OR2T8 OR2W3 OR51B5 OR8A1 OR8G3 OR8G5 OSBPL3 OSMR OSR2 OSTF1 OTUB2 OVOL1 OXGR1 OXTR P2RX4 P2RY2 P2RY6 PADI1 PAEP PAG1 PAGE1 PAGE2 PAGE4 PAGE5 PALLD PALM3 PALMD PANX3 PAQR7 PARVA PASD1 PAX4 PAX8 PAX9 PCP4L1 PCSK1N PCSK6 PDCD1LG2 PDCL2 PDE1A PDE6H PDE8A PDGFRL PDLIM2 PDLIM3 PDZD7 PEAR1 PEG10 PEG3 PERP PFKP PGC PGCKA1 PGF PHLDA2 PHLDB2 PHLDB3 PHOSPHO1 PHYHIPL PIEZO1 PIGH PIK3C2G PIK3R1 PIP4K2A PITPNM2 PITX1 PIWIL3 PIWIL4 PKP2 PKP3 PLA2G2F PLA2G4F PLA2R1 PLAAT2 PLAC8 PLB1 PLCE1 PLCXD3 PLD5 PLEC PLEK2 PLEKHA6 PLEKHA7 PLEKHF1 PLEKHG1 PLEKHN1 PLIN2 PLIN4 PLK3 PLS1 PLXNA2 PMM1 PNMA5 POF1B POM121L2 PON3 POTEM POU4F1 PPARD PPARG PPP4R3C PPY PRAME PRKCH PRLR PROM2 PRR5 PRR5-ARHGAP8 PRR9 PRSS12 PRSS22 PRSS56 PSCA PSD4 PSG1 PSG11 PSG2 PSG3 PSG4 PSG5 PSG6 PSG7 PSG8 PSG9 PSTPIP2 PTCHD4 PTCRA PTER PTGDS PTGER3 PTGES PTK2B PTN PTPN22 PTPN3 PTPRE PTPRM PWWP2B PXDC1 PYHIN1 PYROXD1 QSOX1 RAB11FIP5 RAB31 RAC2 RALBP1 RAMP1 RARRES1 RASA1 RASGEF1B RASGRF1 RASSF6 RBBP8NL RBM47 RDH13 REEP1 RELL1 REM1 REP15 RERG REV3L RFK RGCC RGPD1 RGS10 RGS16 RHOBTB1 RHOD RHOU RHOXF2 RIN2 RIN3 RIPK4 RLN1 RNASE7 RNASEL RNF128 RNF149 RNF207 RNF223 RP2 RPL17-C18orf32 RPS6KA3 RPS6KA4 RPS6KA5 RREB1 RSAD2 RUNDC3B RUNX1 S100A11 S100A14 S100A16 S100A5 S100A6 S100A7 S100A9 S100P S1PR2 SAA1 SACK1A SACK1B SAMD9 SAMD9L SASH1 SAXO3 SBSN SCAPER SCARA3 SCIN SCML4 SCUBE3 SDC1 SDK1 SDR42E1 SECTM1 SELPLG SEMA7A SEPTIN14 SERHL2 SERINC2 SERPINB12 SERPINB2 SERPINB5 SERPINB7 SERPINC1 SERTAD2 SETD7 SFN SFTA2 SFXN3 SGK1 SGMS2 SGPP1 SH2B2 SH2D1B SH2D4A SH2D7 SH3BGRL2 SH3BP5 SH3GLB2 SH3RF2 SH3TC1 SH3TC2 SHTN1 SIGLEC14 SIGLEC6 SIL1 SIRPA SIRPB2 SKAP2 SKP2 SLC10A6 SLC11A1 SLC12A3 SLC12A9 SLC13A4 SLC14A1 SLC16A13 SLC16A4 SLC17A5 SLC18A3 SLC19A3 SLC1A2 SLC1A3 SLC1A4 SLC20A2 SLC22A11 SLC22A14 SLC25A47 SLC26A1 SLC26A4 SLC27A2 SLC27A6 SLC28A2 SLC28A3 SLC2A9 SLC30A2 SLC30A4 SLC30A8 SLC31A2 SLC35F6 SLC36A1 SLC38A11 SLC38A3 SLC38A9 SLC39A4 SLC40A1 SLC41A2 SLC43A2 SLC44A2 SLC44A3 SLC46A1 SLC49A4 SLC52A1 SLC52A3 SLC5A4 SLC5A5 SLC60A2 SLC6A12 SLC6A19 SLC6A20 SLC6A4 SLC7A2 SLC7A4 SLC7A6 SLC7A7 SLC7A8 SLC9A1 SLC9A2 SLCO1B3 SLCO2A1 SLCO2B1 SLN SMAGP SMARCA2 SMIM22 SMIM5 SMOC2 SMPD1 SMPDL3A SMYD2 SNAP91 SNX2 SOAT1 SOX7 SP100 SP6 SPAG6 SPATA18 SPATA3 SPATA31G1 SPESP1 SPIRE2 SPMIP1 SPMIP9 SPNS2 SPPL2A SPRR2D SPTBN5 SPTLC3 SSPN ST14 ST3GAL1 ST3GAL4 ST3GAL6 ST6GALNAC1 ST6GALNAC2 ST8SIA4 STARD10 STEAP4 STIM1 STK10 STPG4 STRA8 STS STYXL2 SULT1B1 SULT2A1 SUN2 SUN3 SUSD1 SVOP SYBU SYNC SYNE1 SYNE3 SYNJ1 SYNPO SYT16 SYT7 SYT8 SYTL3 SYTL4 TAB3 TAC4 TACC1 TACC2 TACSTD2 TANC2 TAOK3 TBC1D10A TBC1D9 TBX2 TBX20 TBX3 TBX4 TBXA2R TCAF2 TCEA3 TCHHL1 TCIRG1 TENM3 TENT5A TET2 TEX26 TEX35 TFAP2A TFAP2C TFCP2L1 TFEB TFF2 TGFBR3 TGM1 TGM2 TGM5 THEM5 THRB THSD7A TICAM1 TIFA TIMD4 TIMP2 TIMP3 TINAGL1 TINCR TIPE3 TJP3 TLR7 TLR8 TLX1 TM4SF19 TMBIM1 TMC5 TMCC3 TMCO4 TMEM120A TMEM139 TMEM140 TMEM154 TMEM184A TMEM191C TMEM204 TMEM236 TMEM40 TMEM45B TMEM52B TMEM54 TMEM62 TMEM79 TMEM86A TMPRSS12 TMPRSS13 TMPRSS15 TMPRSS2 TMPRSS6 TMT1A TNF TNFAIP2 TNFAIP3 TNFRSF1B TNFRSF21 TNFSF10 TNNI2 TNNT3 TNRC18 TNS3 TNS4 TP53TG3D TP63 TPD52L1 TPK1 TPPP3 TRABD2A TRADD TREM1 TREML2 TRIM29 TRIM34 TRIM38 TRIM55 TRIM58 TRIM60 TRIM63 TRIM7 TRIM75 TRIML1 TRPM2 TRPM6 TRPV2 TRPV3 TRPV6 TSKS TSPAN1 TSPAN14 TSPAN15 TSPAN8 TTC7A TTC7B TTR TUBA3E TUFT1 TXNDC2 TYMP UBASH3B UBXN10 UBXN11 UGT1A6 UNC13C UNC13D UPK1B UPK2 UTS2 VAMP8 VAV3 VAX2 VCX VCX3A VCX3B VGLL1 VIT VNN2 VPS37B VSIG8 VSIR VSTM5 VTCN1 VWA1 VWA3B WDR64 WLS WNT1 WNT10A WNT11 WNT5A WNT6 WNT7A WNT7B XAF1 XAGE2 XAGE3 XCR1 XIRP1 XIRP2 XYLB ZBED2 ZBTB7C ZC3HAV1L ZFAT ZFHX3 ZFP57 ZG16 ZHX1 ZIM2 ZNF114 ZNF257 ZNF366 ZNF385A ZNF433 ZNF436 ZNF440 ZNF441 ZNF468 ZNF492 ZNF540 ZNF556 ZNF593OS ZNF662 ZNF703 ZNF704 ZNF716 ZNF726 ZNF750 ZNF823 ZPLD1
Column: mmc8.xlsx-hTSC_vs_Primed_Up_in_TSC-Unnamed_0
Caption: expressed genes, comparing hTSCs with both primed hESCs and tdhTSCs (Figures 6B and 6C; **Table S7**)  Table S7. Genes Differentially Expressed between Control hTSCs and tdhTSCs, Related to Figure 6First two panels: Genes that show differential expression between hTSCs (CT1, CT3, BT2) and primed hESCs (WIBR3, UCLA1) are listed, along with fold-change and log2 read count per million. Positive fold-change value indicates higher expression in hESCs. Third and fourth panels: Genes that show differential expression between control hTSCs (CT1, CT3, BT2) and tdhTSCs (WIBR3-tdhTSC Line 1, WIBR3-tdhTSC Line 2, UCLA1 tdhTSC) are listed. Positive fold-change value indicates higher expression in tdhTSCs

Genes (1528): A4GALT AAK1 ABCA12 ABCA4 ABCB9 ABCC2 ABCD1 ABCG2 ABHD5 ABLIM3 ACER1 ACER2 ACER3 ACHE ACKR2 ACOT11 ACOT4 ACOX3 ACP5 ACSL1 ACSL5 ACSS1 ADAM15 ADAM18 ADAM8 ADAM9 ADAMTS1 ADAMTS6 ADAMTSL4 ADAMTSL5 ADAP2 ADCY10 ADGRE1 ADGRF1 ADGRF4 ADGRF5 ADGRG1 ADGRG6 ADGRL3 ADH6 ADIRF ADK ADRA1D ADRB1 AFAP1L1 AFAP1L2 AGL AGPAT3 AHNAK AKNAD1 AKR1B1 ALAD ALDH1A1 ALDH1L2 ALDH3B1 ALDH3B2 ALDH5A1 ALOX5 ALOXE3 ALPP AMN AMOT AMPD3 AMZ1 ANGPT2 ANGPT4 ANGPTL5 ANK1 ANKFN1 ANKRD2 ANKRD44 ANKRD55 ANKRD65 ANO6 ANO9 ANPEP ANXA1 ANXA11 ANXA8 ANXA8L1 ANXA9 AOPEP APBB1IP APOBEC2 APOBR APOD APOL1 APOL4 APOL6 APOOL AQP11 AQP3 ARAP2 ARHGAP18 ARHGAP29 ARHGAP30 ARHGAP45 ARHGDIB ARID3A ARID5B ARL11 ARL15 ARL4C ARMC3 ARRDC3 ARSH ART4 ASAP1 ASB2 ASCL2 ASGR2 ATG7 ATG9B ATP10A ATP10D ATP1A4 ATP2B4 ATP2C2 ATP6V0A4 ATP6V1B1 ATP6V1C2 ATP7B ATP8B1 ATP8B4 AVPI1 AXDND1 B2M B3GNT3 B3GNT5 B4GALT1 BAD BAG3 BAIAP2 BARX2 BATF BCL2L2-PABPN1 BDKRB1 BDKRB2 BEAN1 BHLHE40 BHMT2 BIK BIN2 BIRC3 BLNK BMAL1 BMI1 BMP6 BNC1 BNIPL BRDT BTBD19 BTG1 C10orf53 C10orf95 C11orf16 C11orf52 C12orf75 C16orf54 C1QTNF1 C1QTNF6 C1orf105 C1orf115 C2orf66 C2orf72 C3AR1 C3orf49 C3orf70 C4B C4BPB C7orf33 C9 CA12 CAB39L CALHM2 CALHM4 CALHM6 CALML5 CAMK2N1 CAMP CAPN14 CAPN2 CAPN3 CAPN6 CAPS CARD14 CARD16 CARD18 CASP1 CASP14 CASP4 CASQ2 CAST CAT CATSPER1 CATSPERT CAVIN2 CBLN2 CBX4 CCBE1 CCDC125 CCDC126 CCDC92 CCKBR CCL28 CCL5 CCND3 CCNE1 CCNO CCR1 CCR2 CCR3 CCR5 CCR7 CCRL2 CCSAP CCSER1 CCSER2 CD14 CD274 CD28 CD302 CD47 CD55 CD6 CD69 CD70 CDA CDC25B CDC50B CDCP1 CDH1 CDH19 CDH23 CDH5 CDK2 CDK5R2 CDKL4 CDKN1C CDKN2C CDS1 CDSN CDX1 CEACAM1 CEACAM8 CEBPA CEBPB CEBPD CELA1 CERCAM CFAP107 CFAP300 CFAP45 CFAP57 CFD CGA CGB1 CGB2 CGB5 CGB7 CGB8 CHAT CHI3L2 CHRM5 CHRNE CIB4 CIDEC CIMAP1B CKM CLCA2 CLDN3 CLDN4 CLEC1A CLEC2L CLEC7A CLIC3 CLIP1 CLIP4 CLMP CLN3 CLN5 CMPK2 CNGB1 CNGB3 CNTN5 CNTNAP4 COBLL1 COL12A1 COL1A2 COLEC12 COMMD3 COMMD8 COMP COX7B2 COX8C COXFA4L3 CPA4 CPEB4 CPM CPN2 CPVL CRACDL CRAT CRCT1 CREB3L3 CREG1 CRH CRIM1 CRIP1 CRISP3 CRISPLD2 CROT CRTC3 CRYBA2 CRYBG2 CRYGC CRYL1 CSAG1 CSF1R CSF2RA CSF2RB CSF3R CSGALNACT1 CST3 CST4 CST5 CST6 CST7 CSTA CT83 CTAG2 CTAGE8 CTSB CTSE CTSH CTSL CXCL17 CXCL2 CXCR6 CXorf65 CYB5R1 CYLC1 CYP11A1 CYP17A1 CYP19A1 CYP1A1 CYP2C18 CYP2C19 CYP2C9 CYP2J2 CYP3A5 CYP3A7 CYRIA CYSTM1 CYTH4 DAB2 DAO DAPP1 DAW1 DCAF4L2 DCAF6 DCAF8L1 DCDC2 DDX43 DDX53 DEF6 DEGS2 DENND2D DEPP1 DGKD DHRS9 DHX32 DIO2 DKK3 DLC1 DLL4 DLX1 DLX3 DLX4 DLX5 DLX6 DMRT1 DNAH12 DNAH8 DNAJC15 DNAJC3 DNAJC6 DNASE1L3 DOCK8 DOCK9 DOP1B DPEP2 DPEP2NB DPF3 DPP4 DPPA3 DPRX DRAM1 DRC10 DSC1 DSC2 DSC3 DSG1 DSG3 DSP DTX4 DUSP21 DUSP5 DUSP8 DUSP9 DYNLT3 DYSF E2F2 ECE1 ECM1 ECM2 EDEM1 EEA1 EEIG1 EFHD1 EFHD2 EFNA1 EGFR EGLN3 EHD1 ELF1 ELF3 ELF4 ELF5 ELMOD1 ELOVL1 ELOVL2 ELOVL4 EML6 ENDOD1 ENDOU ENG ENPEP EPAS1 EPB41L3 EPB42 EPHB3 EPN3 EPO EPS8 EPS8L1 EPSTI1 ERAP2 ERICH3 ERLN ERP27 ERVFRD-1 ERVH48-1 ERVMER34-1 ERVV-1 ERVV-2 ERVW-1 ESRRG EVA1B EVI5 EVI5L EVPL EXPH5 EZHIP F2RL1 F3 FABP4 FABP7 FAM107B FAM120A FAM151A FAM151B FAM156B FAM241A FAM24B FAM25A FAM25C FAM43A FAM81A FAM89A FAM9B FAM9C FANCD2OS FAP FAR2 FASLG FAT2 FBN2 FBP2 FBRS FBXL8 FBXO32 FBXO4 FBXO6 FCRLA FCRLB FDX1 FGD3 FGFBP1 FGL1 FHDC1 FHL2 FILIP1L FLNB FLVCR2 FMN1 FMR1NB FNDC3B FOLR1 FOSB FOSL2 FOXC1 FOXD2 FOXD4 FOXI3 FOXO4 FOXO6 FRK FRMD6 FRRS1 FSTL3 FSTL5 FURIN FUT3 FUT6 FUT8 FXYD3 FXYD4 FYB1 FYB2 GAB1 GAB2 GABRB1 GABRE GABRG3 GADD45G GAREM1 GARIN1A GAS6 GASK1B GAST GATA2 GATA3 GBA1 GBP1 GBP2 GBP3 GBP5 GCM1 GCOM1 GDPD3 GFI1 GGTA1 GJA5 GJB5 GLB1L2 GLDN GLIS3 GLP2R GLRB GM2A GNA15 GNAI1 GNE GNG11 GP1BA GPC1 GPC5 GPIHBP1 GPR146 GPR155 GPR157 GPR32 GPR37L1 GPR39 GPR4 GPR78 GPR87 GPRC5A GPSM2 GRAMD1B GRAMD2A GRAMD2B GREB1L GREM2 GRHL1 GRHL3 GSE1 GSN GSTA3 GSTM3 GTSF1 H2BC12 H3C3 HAND1 HAVCR1 HBE1 HCAR1 HCAR2 HCAR3 HCFC2 HECW2 HEG1 HEPHL1 HERC3 HERPUD1 HES2 HEY1 HGSNAT HIC1 HIC2 HID1 HIP1R HKDC1 HLA-DOB HLA-G HMOX1 HOPX HORMAD1 HOXA1 HOXA10 HOXA13 HOXA4 HOXA7 HOXB3 HOXB4 HOXB7 HOXC10 HOXC13 HOXC6 HOXC9 HPCAL1 HR HRCT1 HRH1 HSBP1L1 HSD11B1 HSD17B1 HSD17B11 HSD3B1 HSH2D HSPA1B HSPA6 HSPB1 HSPB3 HSPB7 HSPB8 HTRA4 HYAL3 HYAL4 IAH1 IER5L IFI27 IFI6 IFIH1 IFNL1 IGF2 IGFL1 IGFL2 IGFL4 IGLL1 IL10RA IL10RB IL17D IL17RE IL18 IL1R1 IL1R2 IL1RAP IL1RN IL21R IL23R IL27 IL2RB IL2RG IL31RA IL32 IL36RN IL38 IL6 IL6ST IL9R IMPA2 INHA INPP4B INS-IGF2 INSIG1 INSL4 INSL6 IQANK1 IQCJ-SCHIP1 IQGAP1 IRAK2 IRAK4 IRF8 IRX4 ISG15 ISM2 ITGA2 ITGA5 ITGB3 ITGB4 ITGB6 ITGBL1 ITIH5 ITPKA ITPRID2 ITPRIPL2 IVL IZUMO1 JCAD JHY JPH2 JSRP1 JUP KALRN KANK4 KAT2B KCNJ15 KCNJ5 KCNK1 KCNK3 KCNK4 KCNN4 KCTD21 KHDC1L KIAA0040 KIAA1210 KIAA1217 KIF21A KISS1 KLB KLF4 KLF5 KLHL29 KLHL30 KLK6 KLRD1 KMO KRABD1 KREMEN1 KRT14 KRT15 KRT16 KRT17 KRT18 KRT19 KRT23 KRT24 KRT3 KRT33B KRT5 KRT7 KRT71 KRT74 KRT79 KRT8 KRT80 KRT9 KYNU LACC1 LAMA1 LAMA3 LAMB1 LAMB3 LAMB4 LAMC1 LAMC2 LAPTM5 LBX1 LEP LGALS1 LGALS13 LGALS16 LGALS3 LGALS8 LGALS9 LGALS9C LGSN LHB LHX2 LIFR LIMA1 LIMK2 LIMS3 LIPC LIPG LIPH LMBRD1 LMO4 LMX1B LPAR5 LRCH1 LRG1 LRMDA LRP10 LRP2 LRRC1 LRRC15 LRRC53 LRRC63 LRRD1 LRTM1 LSP1 LTBR LTF LTK LUM LURAP1L LUZP4 LVRN LY6D LY6E LY6G6C LY6K LY9 LYPD3 LYPD5 LYST MAB21L3 MAFK MAGEA1 MAGEA10 MAGEA11 MAGEA12 MAGEA2B MAGEA3 MAGEA4 MAGEA6 MAGEA8 MAGEA9 MAGEB2 MAGEB6 MAGEC1 MAGEC2 MAML3 MAN1A2 MAN2B2 MANSC1 MAOA MAP3K7CL MAP3K8 MAPK8IP2 MAPRE3 MAST4 MATCAP2 MBNL2 MBNL3 MCUB MEIS2 METTL21C MFAP5 MFSD1 MFSD12 MFSD6 MGAT3 MGAT4A MGLL MICAL2 MICALL1 MICALL2 MIDEAS MISP MITF MKRN3 MME MMP14 MMP19 MMP20 MOB3A MORC1 MORC4 MPIG6B MPP7 MR1 MRGPRX1 MS4A10 MS4A15 MSLN MST1R MSX2 MT4 MTSS2 MTUS1 MUC15 MUC20 MVP MXD1 MXRA8 MYEOV MYH14 MYL11 MYO18B MYO1D MYO5B MYO7A MYOF NAA11 NAAA NABP1 NBPF4 NBPF6 NCAM2 NCEH1 NCF4 NCOA3 NCOA7 NECTIN4 NEDD8-MDP1 NEDD9 NEK6 NENF NEU2 NEURL1 NEURL3 NFATC2 NIBAN2 NID1 NIM1K NKX6-3 NLRC4 NLRP2 NLRP3 NLRP6 NLRP7 NMNAT2 NNMT NOS2 NOSTRIN NPAS2 NPFFR2 NPIPB15 NPPB NR1H4 NR2E1 NR2F2 NR4A1 NR4A3 NRGN NRIP1 NRP1 NT5DC4 NUCB2 NUGGC NUPR1 NUPR2 NXNL2 OAS1 OAS2 OAS3 OASL ODAM ODAPH OLFM4 OLFML1 OLR1 OOEP OPHN1 OPN3 OR1F1 OR2A7 OR2T8 OR2W3 OR8A1 OR8G3 OR8G5 OSBPL3 OSMR OSR2 OSTF1 OTUB2 OVOL1 OXGR1 OXTR P2RX4 P2RY2 P2RY6 PADI1 PAEP PAG1 PAGE1 PAGE2 PAGE4 PAGE5 PAK6 PALLD PALM2AKAP2 PALM3 PALMD PANX3 PAQR7 PARVA PASD1 PAX4 PAX8 PAX9 PCP4L1 PCSK1N PCSK6 PDCD1LG2 PDCL2 PDE1A PDE6H PDE8A PDGFRL PDLIM2 PDLIM3 PDZD7 PEAR1 PEG10 PEG3 PERP PFKP PGC PGCKA1 PGF PHLDA2 PHLDB2 PHLDB3 PHOSPHO1 PHYHIPL PIEZO1 PIGH PIK3C2G PIK3R1 PIP4K2A PITPNM2 PITX1 PIWIL3 PIWIL4 PKP2 PKP3 PLA2G2F PLA2G4F PLA2R1 PLAAT2 PLAC8 PLB1 PLCE1 PLCXD3 PLD5 PLEC PLEK2 PLEKHA6 PLEKHA7 PLEKHF1 PLEKHG1 PLEKHN1 PLIN2 PLIN4 PLK3 PLS1 PLXNA2 PMM1 PNMA5 POF1B POM121L2 PON3 POTEG POU4F1 PPARD PPARG PPP4R3C PPY PRAME PRICKLE4 PRKCH PRLR PROM2 PRR5 PRR5-ARHGAP8 PRR9 PRSS12 PRSS22 PRSS56 PSCA PSD4 PSG1 PSG11 PSG2 PSG3 PSG4 PSG5 PSG6 PSG7 PSG8 PSG9 PSTPIP2 PTCHD4 PTCRA PTER PTGDS PTGER3 PTGES PTK2B PTN PTPN22 PTPN3 PTPRE PTPRM PWWP2B PXDC1 PYHIN1 PYROXD1 QSOX1 RAB11FIP5 RAB31 RAC2 RALBP1 RAMP1 RARRES1 RASA1 RASGEF1B RASGRF1 RASSF6 RBBP8NL RBM47 RDH13 REEP1 RELL1 REM1 REP15 RERG REV3L RFK RGCC RGPD1 RGS10 RGS16 RHEX RHOBTB1 RHOD RHOU RHOXF2 RIN2 RIN3 RIPK4 RLN1 RNASE7 RNASEL RNF128 RNF149 RNF207 RNF223 RP2 RPL17-C18orf32 RPS6KA3 RPS6KA4 RPS6KA5 RREB1 RSAD2 RUNDC3B RUNX1 S100A11 S100A14 S100A16 S100A5 S100A6 S100A7 S100A9 S100P S1PR2 SAA1 SACK1A SACK1B SAMD9 SAMD9L SASH1 SAXO3 SBSN SCAPER SCARA3 SCIN SCML4 SCUBE3 SDC1 SDK1 SDR42E1 SECTM1 SELPLG SEMA7A SERHL2 SERINC2 SERPINB12 SERPINB2 SERPINB5 SERPINB7 SERPINC1 SERTAD2 SETD7 SFN SFTA2 SFXN3 SGK1 SGMS2 SGPP1 SH2B2 SH2D1B SH2D4A SH2D7 SH3BGRL2 SH3BP5 SH3GLB2 SH3RF2 SH3TC1 SH3TC2 SHTN1 SIGLEC14 SIGLEC5 SIGLEC6 SIL1 SIRPA SIRPB2 SKAP2 SKP2 SLC10A6 SLC11A1 SLC12A3 SLC12A9 SLC13A4 SLC14A1 SLC16A13 SLC16A4 SLC17A5 SLC18A3 SLC19A3 SLC1A2 SLC1A3 SLC1A4 SLC20A2 SLC22A11 SLC22A14 SLC25A47 SLC26A1 SLC26A4 SLC27A2 SLC27A6 SLC28A2 SLC28A3 SLC2A9 SLC30A2 SLC30A4 SLC30A4-AS1 SLC30A8 SLC31A2 SLC35F6 SLC36A1 SLC38A11 SLC38A3 SLC38A9 SLC39A4 SLC40A1 SLC41A2 SLC43A2 SLC44A2 SLC44A3 SLC46A1 SLC49A4 SLC52A1 SLC52A3 SLC5A4 SLC5A5 SLC60A2 SLC6A12 SLC6A19 SLC6A20 SLC6A4 SLC7A2 SLC7A4 SLC7A6 SLC7A7 SLC7A8 SLC9A1 SLC9A2 SLCO1B3 SLCO2A1 SLCO2B1 SLN SMAGP SMARCA2 SMIM22 SMIM5 SMOC2 SMPD1 SMPDL3A SMYD2 SNAP91 SNX2 SOAT1 SOX7 SP100 SP6 SPAG6 SPATA18 SPATA3 SPATA31G1 SPESP1 SPIRE2 SPMIP9 SPNS2 SPPL2A SPRR2D SPTBN5 SPTLC3 SSPN ST14 ST3GAL1 ST3GAL4 ST3GAL6 ST6GALNAC1 ST6GALNAC2 ST8SIA4 STARD10 STEAP4 STIM1 STK10 STPG4 STRA8 STS SULT1B1 SULT2A1 SUN2 SUN3 SUSD1 SVOP SYBU SYNC SYNE1 SYNE3 SYNJ1 SYNPO SYT16 SYT7 SYT8 SYTL3 SYTL4 TAB3 TAC4 TACC1 TACC2 TACSTD2 TANC2 TAOK3 TBC1D10A TBC1D9 TBX2 TBX20 TBX3 TBX4 TBXA2R TCAF2 TCEA3 TCHHL1 TCIRG1 TENM3 TENT5A TET2 TEX26 TEX35 TFAP2A TFAP2C TFCP2L1 TFEB TFF2 TGFBR3 TGM1 TGM2 TGM5 THEM5 THRB THSD7A TICAM1 TIFA TIMD4 TIMP2 TIMP3 TINAGL1 TINCR TIPE3 TJP3 TLR7 TLR8 TLX1 TM4SF19 TMBIM1 TMC5 TMCC3 TMCO4 TMEM120A TMEM139 TMEM140 TMEM154 TMEM184A TMEM191C TMEM204 TMEM236 TMEM247 TMEM40 TMEM45B TMEM52B TMEM54 TMEM62 TMEM79 TMEM86A TMPRSS12 TMPRSS13 TMPRSS15 TMPRSS2 TMPRSS6 TMT1A TNF TNFAIP2 TNFAIP3 TNFRSF1B TNFRSF21 TNFSF10 TNNI2 TNNT3 TNRC18 TNS3 TNS4 TP53TG3D TP63 TPD52L1 TPK1 TPPP3 TPTE TRABD2A TRADD TREM1 TREML2 TRIM29 TRIM34 TRIM38 TRIM55 TRIM58 TRIM60 TRIM63 TRIM7 TRIML1 TRPM2 TRPM6 TRPV2 TRPV3 TRPV6 TSKS TSPAN1 TSPAN14 TSPAN15 TSPAN8 TTC7A TTC7B TTR TUBA3E TUFT1 TXNDC2 TYMP UBASH3B UBXN10 UBXN11 UGT1A6 UNC13C UNC13D UPK1B UPK2 UTS2 VAMP8 VAV3 VAX2 VCX VCX3A VCX3B VGLL1 VIT VNN2 VPS37B VSIG8 VSIR VSTM5 VTCN1 VWA1 VWA3B WDR64 WLS WNT1 WNT10A WNT11 WNT5A WNT6 WNT7A WNT7B XAF1 XAGE2 XAGE3 XCR1 XIRP1 XIRP2 XYLB ZBED2 ZBTB7C ZC3HAV1L ZFAT ZFHX3 ZFP57 ZG16 ZHX1 ZIM2 ZNF114 ZNF257 ZNF366 ZNF385A ZNF433 ZNF436 ZNF440 ZNF441 ZNF468 ZNF492 ZNF540 ZNF556 ZNF595 ZNF662 ZNF703 ZNF704 ZNF716 ZNF726 ZNF750 ZNF823 ZPLD1
Column: mmc8.xlsx-hTSC_vs_Primed_Up_in_TSC-Symbol

Genes (156): ACVRL1 ADAM12 ADAM23 ANGPT4 ANGPTL4 ANGPTL5 APOD AQP11 ASMTL ASXL3 BCAN BMP6 C3 C3AR1 CA9 CALHM3 CALHM6 CALN1 CCDC3 CCR2 CCRL2 CD70 CDH19 CDSN CERS3 CFAP92 CHP2 CLEC2L CNTNAP4 COL15A1 COL5A3 COX7B2 COX8C CPNE4 CRCT1 CSF1R CST1 CST4 CTAG2 CXCR4 DDC DDX60 DEGS2 DKKL1 EMX1 FABP7 FCRL5 FGD5 FOXD4 FSTL3 GJB4 GLP2R GNA15 GNG2 GPAT2 GPR37L1 GPRC5C GTSF1 HAS3 HCAR3 HEPHL1 HEY1 HKDC1 HLA-DPB1 HOMER2 HOXA13 HOXB13 HPCAL4 HPD IFI27 IFITM3 IGFBP3 IL10RA IL21R KCNJ15 KCNQ1 KRT71 LBP LBX1 LDHAL6A LEP LHX5 LIPC LRRC15 LRRC4B LY6H MAGEA10 MAGEA11 MAGEA4 MAGEB6 MAGEC1 MAGEC2 MMP11 MMP15 MORC1 NAA11 NALF1 NDRG1 NPIPB15 NPR1 NTRK2 NTSR1 OAS2 OR51B5 OR52N2 PASD1 PAX4 PEG3 PENK PHACTR1 PIWIL3 PRAME PRSS21 PRSS41 PTGER3 PTHLH RHBDL2 RIMKLA RTN4RL1 SDR42E1 SH2D2A SLC14A1 SLC1A6 SLC26A1 SLC6A20 SLCO2A1 SLITRK1 SMN2 SMOC2 SP9 SPN SPNS2 SVOP THEM5 TM4SF19 TMEM151B TNNI3 TP53TG3D TRPM2 TRPM5 TUBA3E UNC13A UNC13C UNC79 UTS2 VCX VCX3A VCX3B XIRP2 ZFAT ZIM2 ZNF556 ZNF717 ZNF729 ZPLD1 ZSCAN10
Column: mmc8.xlsx-hTSC_vs_tdhTSC_Up_in_hTSC-Unnamed_0

Genes (161): ACVRL1 ADAM12 ADAM23 ANGPT4 ANGPTL4 ANGPTL5 APOD AQP11 ASMTL ASXL3 BCAN BMP6 C3 C3AR1 CA9 CALHM3 CALHM6 CALN1 CCDC3 CCR2 CCRL2 CD70 CDH19 CDSN CERS3 CFAP92 CHP2 CLEC2L CNTNAP4 COL15A1 COL5A3 COX7B2 COX8C CPNE4 CRCT1 CSF1R CST1 CST4 CTAG2 CTAGE8 CXCR4 DDC DDX60 DEGS2 DKKL1 EMX1 FABP7 FCRL5 FGD5 FOXD4 FSTL3 GJB4 GLP2R GNA15 GNG2 GPAT2 GPR37L1 GPRC5C GTSF1 HAS3 HCAR3 HEPHL1 HEY1 HKDC1 HLA-DPB1 HOMER2 HOXA13 HOXB13 HPCAL4 HPD IFI27 IFITM3 IGFBP3 IL10RA IL21R KCNJ15 KCNQ1 KRT71 LBP LBX1 LDHAL6A LEP LHX5 LIPC LRRC15 LRRC4B LY6H MAGEA10 MAGEA11 MAGEA4 MAGEB6 MAGEC1 MAGEC2 MMP11 MMP15 MORC1 NAA11 NALF1 NDRG1 NPIPB15 NPR1 NTRK2 NTSR1 OAS2 OR52N2 PASD1 PAX4 PEG3 PENK PHACTR1 PIWIL3 PLA2G2C PRAME PRSS21 PRSS41 PTGER3 PTHLH RFLNA RHBDL2 RHEX RIMKLA RTN4RL1 SDR42E1 SH2D2A SLC14A1 SLC1A6 SLC26A1 SLC6A20 SLCO2A1 SLITRK1 SMN2 SMOC2 SP9 SPN SPNS2 SVOP THEM5 TM4SF19 TMEM151B TMEM247 TNNI3 TP53TG3D TRPM2 TRPM5 TUBA3E UNC13A UNC13C UNC79 UTS2 VCX VCX3A VCX3B XIRP2 ZFAT ZIM2 ZNF556 ZNF595 ZNF717 ZNF729 ZPLD1 ZSCAN10
Column: mmc8.xlsx-hTSC_vs_tdhTSC_Up_in_hTSC-Symbol

Genes (172): AADAT ABI3BP ACSS3 ADA2 ADAM18 ADAMTS19 ADCY4 AKR1C3 ALPK2 ALPP ANKRD53 AOC1 APOL3 ARMCX1 ARMCX2 BMP2 BNC2 BST2 C1RL C1S C3orf49 CA2 CACNA1I CAPN8 CASQ1 CDH13 CDH18 CDH4 CERS6 CGREF1 CHRM1 CNTLN COL28A1 COL4A6 COL6A5 CPS1 CPXM2 CROCC CYSLTR2 DCAF4L1 DDX53 DHRS4 DMKN DPPA5 ELAVL2 EPHX3 EVC EVC2 F5 FAM110C FAM221A FAT3 FGFBP2 FITM1 FKBP10 FZD10 GABRB3 GABRP GABRR2 GALNT5 GCNT4 GDF9 GNAZ GPBAR1 GPC6 GPR141 GSTM1 GUCA1A ID4 IL15 IL15RA INTS6L KATNAL2 KCNJ16 KL LGR6 LMF1 LRIG3 LRRC34 LYG1 LYPD6 MAEL MAL MCOLN3 MEF2C MELTF MFAP3L MGMT MIA MSRA MTARC2 MXRA5 MYB MYH15 MYLK2 MYO16 N4BP2L1 NCMAP NKAPL NME8 NR0B1 OCIAD2 OMG PAPPA PCDH7 PCDHA10 PCDHA12 PCDHA4 PCDHB2 PCDHB3 PCDHB5 PDGFD PILRB PIWIL2 PLEKHD1 PLSCR4 POF1B PPARGC1A PRKCQ PSG4 PSMB8 PTCHD1 RBMS3 RBMXL2 RFPL4B RIMBP2 RIPK3 RPS6KA2 SAMD5 SBSPON SCML4 SCN2A SESN3 SFMBT2 SH3BGRL SLA2 SLC15A2 SLC6A1 SLFN13 SLPI SMCO4 SNRPN SNURF SPATA22 STK32B STPG2 SULT4A1 SYCP3 TBX18 TCEAL3 TENM2 TEX29 TMEM200C TMEM47 TRIM61 TRPS1 TSNARE1 UNC5C UPK1B VAMP5 VIPR2 VTCN1 WNT5B ZIC1 ZNF135 ZNF154 ZNF454 ZNF528 ZNF667 ZNF804A ZSCAN18 ZSCAN4
Column: mmc8.xlsx-hTSC_vs_tdhTSC_Up_in_tdhTSC-Unnamed_0

Genes (175): AADAT ABI3BP ACSS3 ADA2 ADAM18 ADAMTS19 ADCY4 AKR1C3 ALPK2 ALPP ANKRD53 AOC1 APOL3 ARMCX1 ARMCX2 BMP2 BNC2 BST2 C1RL C1S C3orf49 CA2 CACNA1I CAPN8 CASQ1 CDH13 CDH18 CDH4 CERS6 CGREF1 CHRM1 CNTLN COL28A1 COL4A6 COL6A5 CPS1 CPXM2 CROCC CYSLTR2 DCAF4L1 DDTL DDX53 DHRS4 DMKN DPPA5 ELAVL2 EPHX3 EVC EVC2 F5 FAM110C FAM221A FAT3 FGFBP2 FITM1 FKBP10 FZD10 GABRB3 GABRP GABRR2 GALNT5 GCNT4 GDF9 GNAZ GPBAR1 GPC6 GPR141 GSTM1 GUCA1A HGH1 ID4 IL15 IL15RA INTS6L KATNAL2 KCNJ16 KL LGR6 LMF1 LRIG3 LRRC34 LYG1 LYPD6 MAEL MAL MCOLN3 MEF2C MELTF MFAP3L MGMT MIA MSRA MXRA5 MYB MYH15 MYLK2 MYO16 N4BP2L1 NCMAP NKAPL NME8 NR0B1 OCIAD2 OMG PAPPA PCDH7 PCDHA10 PCDHA12 PCDHA4 PCDHB2 PCDHB3 PCDHB5 PDGFD PILRB PIWIL2 PLEKHD1 PLSCR4 POF1B PPARGC1A PRKCQ PSG4 PSMB8 PTCHD1 RBMS3 RBMXL2 RFPL4B RIMBP2 RIPK3 RPS6KA2 RRM2 SAMD5 SBSPON SCML4 SCN2A SESN3 SFMBT2 SH3BGRL SLA2 SLC15A2 SLC6A1 SLFN13 SLPI SMCO4 SNRPN SNURF SPATA22 STK32B STPG2 SULT4A1 SYCP3 TBX18 TCEAL3 TENM2 TEX29 TMEM200C TMEM47 TRIM61 TRPS1 TSNARE1 UNC5C UPK1B VAMP5 VIPR2 VTCN1 WASHC2A WNT5B ZIC1 ZNF135 ZNF154 ZNF454 ZNF528 ZNF667 ZNF804A ZSCAN18 ZSCAN4
Column: mmc8.xlsx-hTSC_vs_tdhTSC_Up_in_tdhTSC-Symbol

Paper: PMC7363941 (part 2 of 2)
